Gene lists read by software from the paper's tables and supplementary files (Rummagene). Names were converted to human gene symbols, whatever the organism studied; row order is not kept.

Genes (1845): A1BG, AAAS, AARD, AARS1, ABAT, ABCA1, ABCA4, ABCB10, ABCB6, ABCB7, ABCB8, ABCC10, ABCC11, ABCC3, ABCC5, ABCF2, ABCF3, ABHD10, ABHD14B, ABHD16B, ABHD6, ABL2, ACAA2, ACAD11, ACAD8, ACAD9, ACADSB, ACADVL, ACAT1, ACBD6, ACCS, ACO1, ACOT1, ACOT2, ACOX1, ACP6, ACTR1A, ACTR1B, ACTRT3, ACVR2B, ACYP2, ADCK1, ADCK5, ADCY3, ADGRE2, ADIPOR1, ADK, ADORA2B, ADPGK, ADPRH, ADSL, AFAP1, AFG1L, AFG3L2, AGA, AGPAT1, AGPAT3, AGPAT5, AGTRAP, AHCYL1, AHCYL2, AIFM1, AIFM3, AIG1, AIMP2, AK1, AK2, AK3, AK8, AKAP7, AKR1A1, ALDH8A1, ALDH9A1, ALG1, ALG12, ALG2, ALG3, ALG9, ALKAL2, ALOX15, ALS2CL, AMACR, AMDHD1, AMIGO1, AMIGO2, AMMECR1, AMOT, ANAPC16, ANAPC2, ANAPC5, ANAPC7, ANK1, ANKEF1, ANKIB1, ANKLE2, ANKRD13A, ANKRD22, ANKRD27, ANKRD39, ANKRD52, ANKZF1, ANTKMT, ANXA4, AP1S1, AP2B1, AP2S1, AP4B1, AP4M1, AP5S1, APH1A, APH1B, APLP2, APMAP, APOD, APOL1, APOL6, APOM, APTX, AQP11, AQP3, AREL1, ARF3, ARF5, ARFIP2, ARFRP1, ARHGAP25, ARHGEF3, ARHGEF39, ARK2C, ARL10, ARL11, ARL15, ARL2, ARL4C, ARL8A, ARL8B, ARMC8, ARMH3, ARPIN, ARSB, ARSH, ARV1, AS3MT, ASB1, ASB14, ASB3, ASB7, ASB9, ASIC1, ASMTL, ATG7, ATG9A, ATIC, ATP1A1, ATP23, ATP2A2, ATP5F1B, ATP5F1C, ATP5IF1, ATP5MC3, ATP5MF, ATP5MG, ATP5PO, ATP6V0D1, ATP6V1E2, ATP8B2, ATP9A, ATP9B, ATRIP, ATXN7L3B, AUH, AUP1, AZIN2, B3GALNT2, B3GNT4, B4GALT2, B4GALT5, B4GALT7, B9D2, BABAM2, BAG2, BAIAP2L1, BAMBI, BARD1, BAZ1B, BCAP31, BCAS3, BCKDK, BCL2L13, BCL2L14, BCL2L2, BCS1L, BDKRB2, BECN1, BEST1, BET1L, BHMT2, BICDL1, BICDL2, BIK, BLCAP, BLOC1S2, BLVRA, BMP3, BMPR1A, BNIP1, BNIPL, BOLA2, BOLA2B, BOLA3, BORCS7, BPNT2, BRD8, BRD9, BRI3BP, BRICD5, BRINP2, BRMS1, BSCL2, BST2, BTD, BTG2, BUD23, BZW1, BZW2, C1R, C2CD3, CA12, CADM4, CALCOCO1, CAMK2D, CAMK4, CAMKMT, CAMTA1, CAPN2, CAPN8, CAPNS2, CAPZB, CARNS1, CASP9, CASTOR1, CATSPERG, CCDC107, CCDC127, CCDC134, CCDC163, CCDC183, CCDC50, CCDC51, CCDC57, CCDC69, CCDC85C, CCDC88B, CCDC88C, CCDC93, CCHCR1, CCL20, CCNF, CCNO, CCNYL1, CCT7, CD151, CD160, CD163L1, CD164L2, CD22, CD34, CD37, CD59, CD63, CD81, CD82, CD9, CD99, CDC23, CDC42BPB, CDC6, CDK14, CDK2, CDK5RAP1, CDK9, CDKN2AIP, CDPF1, CDSN, CEMIP, CENATAC, CENPP, CENPX, CERS1, CERS5, CES1, CFAP119, CHCHD3, CHD1L, CHD4, CHI3L1, CHMP4A, CHPF2, CHPT1, CHRM1, CHRM3, CHRNA3, CHRNB1, CHTF8, CIAPIN1, CIRBP, CIT, CKAP5, CKMT1A, CKMT1B, CLCN4, CLCN5, CLDN10, CLDN16, CLDN8, CLDN9, CLEC2D, CLIC1, CLIC5, CLIP1, CLN3, CLN6, CLN8, CLPB, CLPTM1L, CLTCL1, CLU, CMIP, CMPK1, CMTM6, CMTM7, CMTR1, CNIH1, CNIH3, CNNM2, CNOT1, CNOT10, CNP, CNPY4, CNTF, CNTNAP1, CNTNAP3, CNTNAP3B, COA3, COCH, COG4, COMMD1, COMMD6, COMT, COPA, COPG2, COPRS, COPS5, COPS7A, COQ10A, COQ4, COQ5, COQ6, CORO2A, COX15, COX5B, COX6A1, COX6C, CPE, CPEB1, CPEB4, CPNE1, CPOX, CRACR2B, CRB3, CRCP, CREB3, CREB3L4, CREM, CRLS1, CSAD, CSKMT, CSNK1D, CSRP2, CSTF1, CTBS, CTDNEP1, CTDSPL, CTNNB1, CTNNBL1, CTNND1, CTNS, CTSA, CTSB, CTSC, CTSL, CTSV, CTSZ, CUL9, CWF19L1, CXCL1, CXCL8, CYB561, CYB561D2, CYB5D2, CYB5R3, CYB5R5, CYBC1, CYBRD1, CYC1, CYFIP1, CYP26B1, CYP2S1, CYP4A22, CYP8B1, CYTH2, DAGLB, DALRD3, DAND5, DAP3, DAPK1, DAZAP2, DCAF12, DCAF4, DCTN4, DDAH2, DDB2, DDHD1, DDIT3, DDOST, DDR2, DDX19B, DDX20, DDX24, DDX49, DDX56, DENND10, DENND2B, DENND3, DENND6B, DERA, DERL1, DET1, DFFB, DGAT2, DGCR6, DGLUCY, DHCR24, DHDDS, DHRS2, DHRS4L2, DHRSX, DHX16, DHX33, DHX35, DIAPH1, DIO2, DIP2B, DKK1, DKKL1, DLD, DNAJC1, DNAJC11, DNAJC14, DNAJC15, DNAJC22, DNAJC25, DNAJC3, DNAJC5, DNAJC9, DNHD1, DOCK8, DPAGT1, DPF3, DPH2, DPH6, DPP3, DQX1, DSE, DSP, DSTYK, DTD2, DTYMK, DUSP3, DUSP6, DUT, DXO, DYNC2I1, DYNLT1, DYRK4, DZANK1, EARS2, EBPL, ECPAS, EEF1A1, EEF1AKMT4, EEF1G, EEIG2, EFNA1, EFR3B, EFTUD2, EGFLAM, EHD1, EI24, EIF2B2, EIF2B4, EIF2B5, EIF6, ELN, ELOVL1, ELP6, EMC1, EMD, EML2, EML6, EMP1, EMP2, ENC1, ENGASE, ENO1, ENO2, ENTPD4, ENTPD7, ENY2, EPG5, EPHA4, EPHX1, EPOR, ERCC3, ERG28, ERGIC3, ERLIN2, ERMP1, ERP29, ESPL1, ESYT1, ESYT2, ETHE1, ETS1, ETS2, EVA1A, EVI5L, EXOC7, EXOSC3, EXOSC4, EXTL3, F2R, FAAH2, FADD, FAIM2, FAM162A, FAM185A, FAM20B, FAM221A, FAM234B, FAM241B, FAM43A, FAM47E-STBD1, FANCA, FANCC, FANCE, FAR2, FASTKD5, FAXC, FAXDC2, FBLN1, FBLN5, FBXL12, FBXL6, FBXO17, FBXO28, FBXO45, FBXW4, FBXW9, FCHSD1, FDX1, FECH, FEM1B, FH, FHIP1A, FHL3, FIBIN, FIBP, FICD, FITM2, FKBP11, FKBP2, FKBPL, FLVCR1, FLVCR2, FNIP2, FOCAD, FRMD3, FRY, FSTL1, FTO, FTSJ3, FUCA1, FUOM, FYRD1, GABBR1, GADD45A, GALK2, GALNT10, GALT, GANAB, GAS7, GASK1A, GATB, GATM, GBA1, GBA2, GCN1, GCSH, GDI1, GDPGP1, GEMIN5, GET1, GET4, GFPT2, GGA2, GGCX, GHITM, GINS3, GIPR, GJC1, GJC3, GLA, GLB1L2, GLRX3, GLRX5, GLYCTK, GMPR2, GNA12, GNAZ, GNB1, GNB5, GNG10, GNG5, GNMT, GOLGA6L10, GOLGA6L4, GOLGA6L9, GOLPH3, GOLT1A, GOPC, GPAA1, GPANK1, GPC4, GPD1, GPLD1, GPM6B, GPR137C, GPR146, GPR157, GPR161, GPR180, GPR35, GPR39, GPR55, GPRC5A, GPT2, GRAMD1B, GRAMD2A, GRB2, GREB1L, GRK5, GRN, GRTP1, GSK3A, GSTM3, GTF2H4, GTF3C2, GTPBP2, GTPBP8, GUCA1B, GUSB, GXYLT2, H2AZ1, H2AZ2, H3-3B, H3C10, H3C6, H4C8, HADHA, HADHB, HAL, HARBI1, HARS1, HARS2, HAUS4, HAUS5, HAUS7, HBEGF, HDAC11, HDAC3, HDAC6, HDDC3, HDHD5, HEATR3, HEATR4, HEATR5A, HEATR5B, HERC2, HERC3, HEXA, HGSNAT, HHAT, HIBADH, HIRA, HIRIP3, HK2, HLA-DMA, HLA-DOB, HLA-E, HMGCL, HMGCS1, HMGN2, HNRNPH1, HNRNPH2, HPS1, HPSE, HPX, HRAS, HSD17B2, HSD17B6, HSD17B7, HSPBP1, HTATIP2, HTD2, HTRA2, HUWE1, ICMT, ICOSLG, IDH3B, IFFO2, IFI27L1, IFI6, IFIT1, IFT122, IFT172, IFT43, IFT70A, IGBP1, IGFBP3, IGFL1, IGIP, IKZF2, IL3RA, IMP3, INA, ING4, INO80B, INPP5B, INTS11, INTS5, INTS9, IPO13, IQGAP1, IRGQ, IRS4, ISCU, ISG20, ISG20L2, ISOC1, IST1, ISY1, ITFG2, ITGA3, ITGA7, ITGA9, ITGAE, ITGAL, ITGB2, ITGB7, IVD, JADE3, JAM3, JMJD4, JMJD8, JTB, KARS1, KAT8, KBTBD4, KBTBD7, KCNAB1, KCNG3, KCNIP2, KCNK1, KCNK3, KCNMB4, KCNN4, KCNS3, KCTD12, KCTD15, KCTD21, KHDC4, KIAA0319, KIAA0753, KIF5C, KIFBP, KIFC3, KLF7, KLHL18, KLK10, KLK7, KNSTRN, KPNA1, KPNA2, KPNA6, KPNB1, KRABD1, KRT10, KRT15, KRT17, KRT18, KRT5, KRT8, KRTAP5-1, KRTAP5-2, KRTCAP2, L3HYPDH, L3MBTL2, LAMC2, LAMP1, LAMTOR1, LANCL1, LANCL2, LAP3, LBHD1, LCAT, LDAF1, LDLR, LETM1, LETMD1, LHFPL2, LHFPL6, LHPP, LIMK1, LIN7B, LMBR1L, LMNA, LMNB1, LPAR3, LPCAT3, LPXN, LRAT, LRIG3, LRP10, LRP8, LRRC23, LRRC27, LRRC28, LRRC42, LRRC57, LRRC58, LRRC59, LRRC8A, LRRC8B, LRRC8E, LRTOMT, LTB4R2, LTC4S, LY6E, LY6G6C, LYG1, LYPD3, LYPD6, LYPD6B, MAD1L1, MAD2L2, MAGED2, MAP2K1, MAP3K7CL, MAP4K1, MAPK12, MAPK3, MAPKAP1, MAT1A, MAT2A, MBOAT1, MC1R, MCF2L, MCM3AP, MCM7, MCOLN1, MCU, MED11, MED21, MED31, MEGF10, MESD, METTL1, METTL21A, METTL25B, MFNG, MFSD1, MGST2, MGST3, MICA, MIF4GD, MINPP1, MIS18A, MLST8, MLYCD, MMD, MMS19, MOCS2, MOGAT2, MOV10, MPC2, MPDU1, MPI, MPPE1, MPV17L2, MPZL1, MPZL3, MREG, MRM1, MRM3, MRPL17, MRPL20, MRPL27, MRPL40, MRPL49, MRPL52, MRPL53, MRPL55, MRPS14, MRPS16, MRPS22, MRPS7, MRRF, MSN, MSS51, MSTO1, MT1F, MT1X, MT2A, MTCH1, MTCL2, MTDH, MTFP1, MTMR1, MTMR11, MTMR14, MTPN, MTURN, MUC1, MUCL1, MX1, MYCBP, MYH10, MYO10, MYO18A, MYOM1, MZT1, NAA20, NAA38, NAB1, NACA, NAGA, NAGK, NAPA, NAPB, NAPG, NARF, NASP, NAT10, NBAS, NBPF12, NBPF4, NBPF6, NBR1, NCAPD2, NCEH1, NCOA4, NCSTN, NDFIP2, NDRG3, NDST2, NDUFA7, NDUFAF3, NDUFB3, NDUFC2, NDUFC2-KCTD14, NECAP2, NELFB, NELFCD, NF2, NFKBID, NGEF, NIPA1, NIPAL1, NIPAL3, NIPSNAP1, NIT2, NKAP, NLRP2, NLRX1, NMU, NNMT, NNT, NOB1, NOC2L, NOP14, NOP2, NOP9, NOS1AP, NOX5, NPC1, NPR2, NPR3, NPRL2, NR1D1, NR2C2AP, NR3C2, NRARP, NRL, NRM, NUCB1, NUDCD3, NUDT1, NUDT12, NUDT13, NUDT16, NUDT17, NUDT6, NUP205, NUP93, NVL, NXPE3, OAS1, OAZ1, OGDH, OLFM2, OLFML3, OPN3, ORC6, ORMDL2, ORMDL3, OS9, OSBP, OSCP1, OST4, OTULIN, OXA1L, OXSM, P2RX4, P3H2, P4HA2, P4HA3, PAAF1, PABPC1, PABPC3, PABPC4, PAK1, PALM2AKAP2, PANK1, PANK2, PANK4, PANX1, PAPSS2, PARK7, PCBD1, PCBD2, PCDHA10, PCDHA11, PCDHA12, PCDHA2, PCDHA4, PCDHAC1, PCDHAC2, PCDHB10, PCDHB13, PCDHB14, PCDHB16, PCDHB2, PCDHB3, PCDHB6, PCDHB8, PCDHB9, PCDHGA10, PCDHGA11, PCDHGA4, PCDHGA5, PCDHGA9, PCDHGC4, PCDHGC5, PCGF1, PCYOX1, PCYOX1L, PDE11A, PDE4DIP, PDE8A, PDHA1, PDHB, PDHX, PDIA3, PDIA6, PDRG1, PDSS2, PDXDC1, PECR, PEDS1, PEF1, PEMT, PEX12, PEX16, PEX26, PEX7, PFDN5, PFDN6, PFKM, PGAP2, PGAP3, PGD, PGK1, PGM2, PHB1, PHF20, PHKG1, PHLDA3, PHLPP2, PHPT1, PI3, PI4KA, PI4KB, PIGC, PIGG, PIGH, PIGM, PIGO, PIGT, PIGV, PIM3, PIPOX, PISD, PKIG, PLA2G15, PLA2G4C, PLA2G6, PLAAT2, PLAAT4, PLAUR, PLBD1, PLCXD1, PLD6, PLEKHO1, PLGRKT, PLLP, PLOD1, PLOD3, PMAIP1, PMPCA, PMPCB, PMVK, PNKD, PNPLA3, PNPO, POGZ, POLH, POLR1C, POLR1F, POLR2D, POLR2G, POLR2L, POLR3A, POLR3K, POMK, POMT1, POMT2, POP5, POU2AF3, PPA2, PPARA, PPCS, PPFIA3, PPFIBP2, PPIF, PPM1M, PPP1R12B, PPP1R15B, PPP1R21, PPP2R1B, PPT1, PPT2, PPTC7, PRADC1, PRC1, PRDX2, PRDX4, PRDX6, PREB, PRKAG1, PRKDC, PRKRA, PRMT5, PROC, PROSER1, PRPF4, PRPS1, PRR5L, PRRC1, PSAT1, PSEN2, PSMA2, PSMA4, PSMA5, PSMB1, PSMB4, PSMB5, PSMB6, PSMB7, PSMB9, PSMC5, PSMD13, PSMD2, PSME1, PSPH, PTBP3, PTCD2, PTGR1, PTGS1, PTK2B, PTPMT1, PTRH2, PTTG1, PUDP, PYCARD, PYCR1, PYCR2, PYGL, QDPR, QPCTL, RAB13, RAB14, RAB17, RAB1B, RAB24, RAB26, RAB31, RAB33B, RAB3B, RABAC1, RABEPK, RABGGTA, RACK1, RAD51, RAD54L, RAI14, RANGAP1, RAP1GDS1, RAP2B, RARRES1, RASEF, RASL10B, RBFA, RBKS, RBM5, RBP5, RBPMS, RCCD1, RCE1, RDH11, REEP1, REEP4, REEP5, RETREG3, RETSAT, REXO5, RFT1, RFWD3, RFXANK, RGL1, RGS19, RGS2, RGS9BP, RHBDL2, RHCE, RHNO1, RHOV, RHPN2, RIC1, RIDA, RILPL2, RIMKLA, RIMKLB, RMDN1, RMDN3, RMND5A, RNASEK, RNF122, RNF123, RNF145, RNF152, RNF181, RNF41, RNH1, RNLS, RNPS1, ROM1, RPAIN, RPGRIP1, RPIA, RPL14, RPL15, RPL24, RPL27, RPL27A, RPL35A, RPL5, RPL7A, RPLP0, RPLP2, RPN1, RPN2, RPP25L, RPP30, RPS16, RPS23, RPS25, RPS6KA1, RPS6KA2, RPS6KL1, RPS7, RPS9, RPSA, RPUSD3, RRP9, RSAD1, RSAD2, RSRP1, RTCB, RTKN, RTRAF, RUVBL1, RYR3, S100A1, S100A13, S100A2, S100A4, S100A6, SAA1, SAA2, SACK1D, SART1, SAT2, SCAMP3, SCARB1, SCD, SCD5, SCFD2, SCGB2B2, SCN4B, SCNM1, SCO2, SCP2, SCPEP1, SDF2L1, SDHC, SDHD, SEC14L4, SEC16B, SEC31B, SEC61A1, SEL1L, SELENBP1, SELENOF, SELENOS, SEPSECS, SERINC3, SERINC5, SERPINA1, SERPINB9, SERPINF1, SESN2, SETD4, SETD6, SFXN2, SGPL1, SGSM3, SH3BGRL3, SHMT1, SIAE, SIDT1, SIDT2, SIGMAR1, SIKE1, SIL1, SIM1, SINHCAF, SIRPB1, SLC10A7, SLC11A2, SLC12A2, SLC12A6, SLC12A8, SLC15A1, SLC15A4, SLC16A10, SLC16A13, SLC19A1, SLC19A2, SLC19A3, SLC20A1, SLC20A2, SLC22A15, SLC22A4, SLC22A5, SLC23A1, SLC24A3, SLC25A12, SLC25A13, SLC25A19, SLC25A20, SLC25A26, SLC25A29, SLC25A33, SLC25A38, SLC25A39, SLC25A4, SLC25A43, SLC26A6, SLC27A2, SLC27A5, SLC28A3, SLC2A1, SLC2A12, SLC2A14, SLC2A4, SLC2A9, SLC30A1, SLC31A2, SLC33A2, SLC34A2, SLC35A4, SLC35B1, SLC35B2, SLC35C1, SLC35D1, SLC35D2, SLC35D4, SLC35E2B, SLC35E3, SLC35H1, SLC36A1, SLC37A1, SLC37A2, SLC37A3, SLC38A3, SLC39A1, SLC39A11, SLC39A13, SLC39A14, SLC39A7, SLC39A8, SLC3A2, SLC43A2, SLC47A1, SLC48A1, SLC49A4, SLC50A1, SLC5A6, SLC60A2, SLC61A1, SLC66A1, SLC66A3, SLC68A1, SLC6A11, SLC6A17, SLC6A6, SLC7A1, SLC7A11, SLC7A8, SLC8B1, SLC9A6, SLC9A7, SLCO3A1, SLURP1, SMAD3, SMAD7, SMAD9, SMDT1, SMG6, SMIM13, SMIM15, SMIM29, SMIM5, SMIM7, SMPD2, SMPDL3B, SMUG1, SMURF1, SNAPC3, SNAPC5, SNF8, SNRNP200, SNX11, SNX12, SNX17, SNX30, SNX8, SPC24, SPDYE1, SPDYE2, SPDYE2B, SPDYE6, SPIDR, SPINT2, SPOCK2, SPOP, SPR, SPRYD3, SPTBN4, SPTSSA, SQOR, SRA1, SRD5A3, SRI, SRP68, SRP72, SRP9, SRPRA, SRPRB, SRPX2, SRR, SSNA1, SSR2, SSTR1, SSTR2, STAG3, STARD10, STAT2, STC1, STIM1, STIM2, STIMATE, STK11IP, STK16, STK32C, STMN1, STMN3, STOX1, STRC, STRIP1, STRIP2, STS, STXBP1, STYK1, SUCLA2, SUCLG2, SUDS3, SUGCT, SUGP2, SULT1A2, SULT1A3, SULT1A4, SUMF1, SUMF2, SUPT7L, SUPV3L1, SURF4, SUSD4, SUSD5, SVOPL, SYNE3, SYS1, TADA1, TADA2B, TALDO1, TANGO6, TAP1, TAP2, TARBP1, TAX1BP3, TBC1D16, TBC1D2, TBC1D22B, TBC1D2B, TBC1D8, TBCC, TBCD, TCAF2, TCAP, TCP11L1, TCP11L2, TCTA, TCTN1, TDP1, TECPR2, TEP1, TEX264, TF, TFPI2, TGFB2, TGFBI, TGFBR2, TGFBRAP1, TGIF2, THAP1, THEM4, THEM6, THTPA, TIGD1, TIMELESS, TIMM10B, TIMM13, TIMM22, TIMM23B, TIMMDC1, TIMP3, TIRAP, TLCD1, TLCD2, TLCD3A, TLCD5, TM2D3, TM4SF1, TM9SF1, TM9SF4, TMBIM1, TMBIM6, TMC4, TMCO6, TMED1, TMED3, TMED4, TMED8, TMED9, TMEM100, TMEM101, TMEM116, TMEM120A, TMEM125, TMEM140, TMEM143, TMEM147, TMEM14A, TMEM14C, TMEM150C, TMEM164, TMEM167B, TMEM179B, TMEM181, TMEM182, TMEM185B, TMEM186, TMEM191C, TMEM198, TMEM203, TMEM205, TMEM214, TMEM216, TMEM218, TMEM219, TMEM223, TMEM230, TMEM231, TMEM234, TMEM242, TMEM250, TMEM256, TMEM258, TMEM33, TMEM35B, TMEM39A, TMEM41A, TMEM50A, TMEM50B, TMEM52B, TMEM53, TMEM54, TMEM59, TMEM63B, TMEM64, TMEM65, TMEM97, TMLHE, TMPRSS3, TMT1A, TMTC2, TMTC4, TNFAIP1, TNFRSF10B, TNFRSF10D, TNFRSF12A, TNFSF10, TNNC1, TNPO3, TOMM20, TOMM6, TOR1B, TP53AIP1, TP53I3, TP53RK, TPCN2, TPD52, TPD52L2, TPM1, TPM3, TPM4, TPRA1, TRAF3IP2, TRAF7, TRAK1, TRAM2, TRANK1, TRAP1, TRAPPC1, TRAPPC4, TRAPPC5, TRIM32, TRIM38, TRIM39, TRIM45, TRIM5, TRIM6, TRIT1, TRMT2B, TRPC4AP, TRUB2, TSACC, TSC22D3, TSEN2, TSFM, TSLIG3A, TSPAN1, TSPAN13, TSPAN14, TSPAN15, TSPAN17, TSPAN2, TSPAN3, TSPAN31, TSPAN33, TSPAN4, TSPAN9, TSR2, TSTD1, TTC12, TTC13, TTC19, TTC23L, TTC33, TTC38, TTC39C, TTC8, TTI1, TTL, TTPA, TTYH1, TULP3, TUSC3, TXNDC15, TXNDC5, TXNRD1, TXNRD2, TYW2, TZMP1, U2AF1L4, UBAC1, UBAC2, UBE2T, UBE3C, UBE4B, UBL4A, UBR4, UBXN1, UHMK1, ULBP3, UNC119B, UNC45A, UPK2, UPK3BL1, UQCR11, UQCRC2, URB2, UROD, USF1, USP2, USP4, USP49, UTP14A, UTP4, UXT, VAMP1, VCL, VCP, VDAC1, VIPR1, VKORC1, VMA12, VMA21, VPS16, VPS33A, VPS52, VTCN1, VTI1B, VWA5A, WASF1, WDFY1, WDR11, WDR27, WDR54, WDR55, WDR6, WDR77, WDR83, WDR83OS, WEE1, WSB2, WWC1, WWP2, XDH, XK, XKR8, XPNPEP1, XPNPEP3, XPO5, XRCC6, YARS2, YIF1A, YIF1B, YIPF2, YIPF3, YJEFN3, YKT6, YPEL1, YWHAZ, ZBTB25, ZC3HC1, ZDHHC16, ZDHHC23, ZDHHC24, ZDHHC7, ZFYVE27, ZMAT5, ZMYND19, ZNF174, ZNF263, ZNF394, ZNF445, ZNF773, ZNHIT3, ZNRD2, ZSCAN2, ZSCAN29, ZYG11B, ZZEF1
Column: ijbsv19p5319s3.xlsx-Sheet1-Gene_name
Caption: Supplementary appendix 2  Click here for additional data file

Paper: PMC10620816
